Gene lists read by software from the paper's tables and supplementary files (Rummagene). Names were converted to human gene symbols, whatever the organism studied; row order is not kept.

Genes (6): CD28 MRC1 SOCS5 CLEC4E LIFR CR2
Column: fgene-09-00287.nxml--Gene
Caption: Table **1**  Immune receptors showing correlation with sea lice countsMRC1CLEC4ECR2LIFRCD28SOCS5CD97

Paper: PMC6086009
